Paper: PMC4078005
Source: Rummagene, which extracts columns of genes from supplementary tables. Genes are given as human symbols even where the study used another organism, and not in the table's order.

Column: 1471-2407-14-46-S2.xls-Suppl_Table_2-Unnamed_0
Caption: left prong, these genes were screened against a census of human TFs published in **2**  Additional file 2: Table S2Differential expression of 1218 TF genes in colorectal adenomas and corresponding normal mucosa samples. Genes are listed in order of ascending p value; bold-face type: 315 genes with a p value <0.01  Click here for file
Genes (1184): ADAMTS17, ADAR, ADGRA1, ADNP, ADNP2, AFF1, AFF4, AHCTF1, AHDC1, AHR, AIRE, AKAP8, AKAP8L, AKNA, ALX3, ALX4, ANAPC2, ANKZF1, APTX, ARHGAP35, ARID2, ARID3A, ARID5B, ARNT, ARNT2, ARX, ASCL2, ASH1L, ATF1, ATF2, ATF4, ATF5, ATF6, ATF6B, ATF7, ATMIN, ATOH1, ATOH8, ATXN7, BACH1, BARHL1, BARHL2, BARX1, BARX2, BATF, BATF2, BATF3, BAZ2A, BAZ2B, BBX, BCL11A, BCL11B, BCL6B, BCLAF1, BDP1, BHLHA15, BHLHA9, BHLHE22, BHLHE23, BHLHE40, BHLHE41, BMAL1, BMP2, BOD1L1, BOLA1, BOLA3, BPNT1, BRD9, BRPF1, BSX, CAMTA2, CARHSP1, CASP8AP2, CASZ1, CBFB, CBLL1, CBX2, CCDC71, CDC5L, CDX1, CDX2, CEBPB, CEBPG, CEBPZ, CENPB, CENPT, CERS2, CERS4, CERS5, CERS6, CHAMP1, CHD1, CHD2, CHD6, CHD7, CHD9, CHRAC1, CIC, CIZ1, CLOCK, COPS2, COPS3, COPS4, CPSF4, CRAMP1, CREB1, CREB3, CREB3L1, CREB3L2, CREB3L3, CREB3L4, CREBL2, CREBRF, CREBZF, CSDC2, CSDE1, CTCF, CUL1, CUL2, CUL3, CUL4A, CUL4B, CUL5, CUX2, CXXC1, DBP, DEAF1, DEK, DEPDC1B, DEPDC5, DEPTOR, DHX34, DISP3, DLX2, DLX6, DMAP1, DMBX1, DMRTA1, DMRTA2, DMRTB1, DMRTC2, DMTF1, DNAJC1, DNAJC21, DOT1L, DPF1, DPF2, DPF3, DR1, DRAP1, DRGX, DSP, DUS3L, DUSP12, DVL1, DVL2, E2F1, E2F2, E2F3, E2F4, E2F7, E2F8, EBF4, EDF1, EEA1, EGR1, EGR4, EHF, EIF3K, ELF1, ELF3, ELF4, ELK1, ELK3, ELK4, EMX1, EN1, EN2, EOMES, EP400, EPAS1, ERF, ERVK3-1, ESRRA, ETS1, ETS2, ETV2, ETV3, ETV4, ETV6, ETV7, EVX1, EVX2, EWSR1, EXOC2, EZH1, EZH2, FARSA, FARSB, FBN1, FBXO41, FERD3L, FEV, FEZF2, FGD1, FIZ1, FLI1, FMNL2, FOS, FOSB, FOSL1, FOSL2, FOXA1, FOXA2, FOXA3, FOXB1, FOXB2, FOXC1, FOXC2, FOXD2, FOXD3, FOXD4, FOXE1, FOXE3, FOXF1, FOXF2, FOXH1, FOXI1, FOXI2, FOXI3, FOXJ2, FOXJ3, FOXK1, FOXK2, FOXL1, FOXL2, FOXM1, FOXN2, FOXN3, FOXN4, FOXO1, FOXO3, FOXO4, FOXO6, FOXP1, FOXP3, FOXP4, FOXQ1, FOXS1, GABPB1, GATA1, GATA2, GATA4, GATA5, GATA6, GATAD1, GATAD2A, GATAD2B, GBX1, GBX2, GFI1, GFI1B, GLI2, GLIS1, GLIS2, GLIS3, GLYR1, GMEB1, GMEB2, GON4L, GPATCH8, GRHL2, GRM6, GSC, GSC2, GSX1, GTF2E2, GTF2F1, GTF2H2C, GTF3A, H1-0, H1-10, H1-2, H1-3, H1-4, H1-5, H1-8, HAND1, HBP1, HELT, HELZ, HELZ2, HES1, HES2, HES3, HES4, HES5, HES6, HES7, HEY2, HEYL, HHEX, HIC1, HIC2, HIF1A, HIF3A, HINFP, HIVEP1, HIVEP2, HLA-DRB1, HLA-DRB5, HLX, HMBOX1, HMG20A, HMG20B, HMGA1, HMGB2, HMGB3, HMGXB3, HMGXB4, HMX1, HMX2, HMX3, HNF1A, HNF4A, HNF4G, HOXA11, HOXA13, HOXA2, HOXA3, HOXA4, HOXA7, HOXA9, HOXB13, HOXB3, HOXB5, HOXB6, HOXD1, HOXD10, HOXD11, HOXD13, HOXD9, HP1BP3, HSF1, HSF4, ID1, ID2, ID3, ID4, IKZF1, IKZF3, IKZF5, INF2, INSM1, INSM2, IQCN, IRF1, IRF2, IRF3, IRF5, IRF6, IRF7, IRF8, IRF9, IRX2, IRX3, IRX4, IRX5, ISL2, ISX, JDP2, JRKL, JUN, JUNB, JUND, KAT5, KAT6A, KAT6B, KAT7, KAT8, KCMF1, KIAA1549, KLF1, KLF10, KLF11, KLF12, KLF13, KLF15, KLF16, KLF2, KLF3, KLF4, KLF5, KLF6, KLF7, KLF9, KMT2A, KMT2C, KMT2D, KNTC1, KRABD5, KRTAP5-1, LARP1, LARP4, LARP4B, LARP6, LBX1, LBX2, LCOR, LCORL, LEF1, LGR4, LHX2, LHX3, LHX4, LHX6, LMX1A, LMX1B, LYL1, MACC1, MACF1, MAF, MAFA, MAFB, MAFF, MAFG, MAFK, MATR3, MAX, MAZ, MBD1, MBD2, MBD3, MBD4, MBNL1, MBNL2, MBNL3, MECOM, MEF2A, MEF2C, MEF2D, MEIS3, MEOX1, MEOX2, MESP1, MESP2, MET, MGA, MGMT, MIDEAS, MIER1, MIER2, MIER3, MINK1, MIS18BP1, MIXL1, MKRN1, MKRN2, MKRN3, MLLT1, MLLT3, MLX, MLXIP, MLXIPL, MNT, MNX1, MRPL28, MRRF, MSGN1, MST1R, MSX1, MSX2, MTA1, MTA2, MTA3, MTF1, MXD1, MXD3, MXD4, MXI1, MYB, MYBL2, MYC, MYCL, MYCN, MYNN, MYPOP, MYRF, MYSM1, MZF1, NCOA1, NCOA2, NCOA3, NCOR1, NCOR2, NEUROD2, NEUROG1, NFAT5, NFATC1, NFATC2, NFATC3, NFATC4, NFE2L1, NFE2L2, NFE2L3, NFIA, NFIB, NFIC, NFIX, NFKB1, NFKB2, NFRKB, NFX1, NFXL1, NFYA, NFYB, NFYC, NHLH1, NKX2-3, NKX2-4, NKX2-5, NKX2-6, NKX2-8, NKX3-1, NKX3-2, NKX6-1, NKX6-2, NKX6-3, NOC4L, NOTO, NPAS1, NPAS2, NR1D1, NR1D2, NR1H2, NR1H3, NR1I2, NR2C2, NR2F1, NR2F2, NR2F6, NR3C1, NR3C2, NR4A1, NR4A2, NR5A2, NR6A1, NRF1, NRL, NSD2, NUFIP1, OLIG1, ONECUT1, ONECUT3, OSR1, OSR2, OTOP3, OTX1, OVOL1, OVOL2, PARP12, PATZ1, PAWR, PAX1, PAX2, PAX4, PAX5, PAX8, PAX9, PBRM1, PBX1, PBX2, PBX4, PCSK6, PDS5B, PDX1, PHB2, PHF20, PHF21A, PHOX2A, PIKFYVE, PITX1, PITX2, PITX3, PKNOX1, PLAGL1, PLAGL2, PLEK, PLEK2, PLEKHA4, PLXNA1, PLXNA2, PLXNA3, PLXNB1, PLXNB2, PLXNB3, PLXNC1, PLXND1, POGK, POGZ, POLE3, POLE4, POLR2L, POU2F1, POU2F2, POU3F1, POU3F2, POU3F3, POU4F1, POU4F2, PPARA, PPARD, PPP1R10, PPP1R13L, PPP2R3B, PRB3, PRDM1, PRDM10, PRDM12, PRDM13, PRDM15, PRDM16, PRDM2, PRDM4, PRDM6, PRDM8, PREB, PREX1, PRMT3, PROP1, PRR12, PRR3, PRRX2, PSMD11, PSMD12, PTF1A, RAD51, RAPGEF3, RAPGEF5, RARA, RARG, RAX, RAX2, RBAK, RBM10, RBM22, RBM26, RBM27, RBM5, RBM6, RBPJ, RBPJL, RBSN, RC3H1, RC3H2, RCOR1, RCOR2, RCOR3, REL, RELA, RELB, RELL2, RERE, REST, RFX1, RFX2, RFX5, RFX7, RFXANK, RGS11, RIOK2, RLF, RNF114, RNF125, RNF138, RNF166, RORC, RPA2, RREB1, RUNX1, RXRA, RXRB, SALL1, SATB1, SATB2, SCAPER, SCRT2, SEMA4A, SETBP1, SETDB1, SETDB2, SF3A2, SF3A3, SHOX, SHPRH, SIX2, SIX4, SIX5, SIX6, SKI, SKIL, SKOR1, SKOR2, SLC2A4RG, SLC30A9, SLC39A10, SMAD1, SMAD2, SMAD3, SMAD4, SMAD5, SMAD6, SMAD7, SMAD9, SMARCA5, SMARCC1, SMARCC2, SMARCE1, SNAI2, SNAI3, SNAPC4, SOHLH1, SOX1, SOX10, SOX11, SOX12, SOX13, SOX14, SOX15, SOX17, SOX18, SOX21, SOX3, SOX4, SOX7, SOX8, SOX9, SP1, SP100, SP110, SP2, SP3, SP4, SP5, SP6, SP8, SP9, SPDEF, SPI1, SRCAP, SREBF1, SREBF2, SRF, SSH1, SSH2, SSH3, SSRP1, STAT1, STAT2, STAT3, STAT5A, STAT5B, STAT6, SUZ12, TADA2B, TAX1BP1, TBX1, TBX10, TBX2, TBX20, TBX21, TBX3, TBX6, TBXT, TCEAL8, TCF12, TCF15, TCF19, TCF20, TCF21, TCF23, TCF25, TCF3, TCF4, TCF7, TCF7L1, TCF7L2, TCFL5, TEAD1, TEAD2, TEAD3, TEAD4, TERF1, TERF2, TERF2IP, TFAM, TFAP2E, TFAP4, TFCP2, TFCP2L1, TFDP1, TFDP2, TFE3, TFEB, TGIF1, TGIF2, THAP1, THAP10, THAP11, THAP12, THAP3, THAP4, THAP8, THRA, THRB, TIGD2, TIGD3, TIPARP, TLX1, TLX2, TLX3, TMEM235, TOE1, TOX, TOX2, TOX3, TOX4, TP53, TP73, TRAFD1, TRERF1, TRIM3, TRIT1, TRMT1, TRMT1L, TSC22D1, TSC22D2, TSC22D3, TSC22D4, TSHZ1, TSHZ2, TUT1, TUT4, TUT7, TWIST1, U2AF1, U2AF1L4, UBE2K, UBP1, UBR4, UBTF, UNCX, UNK, UNKL, USF1, USF2, USF3, USP39, VAX2, VDR, VEZF1, VPS72, VSX2, WDHD1, WIZ, WT1, XBP1, XPA, YBX1, YBX2, YBX3, YEATS2, YEATS4, YOD1, YY1, ZBED2, ZBED3, ZBED4, ZBP1, ZBTB10, ZBTB11, ZBTB12, ZBTB16, ZBTB17, ZBTB18, ZBTB2, ZBTB24, ZBTB25, ZBTB3, ZBTB32, ZBTB33, ZBTB34, ZBTB35, ZBTB37, ZBTB38, ZBTB39, ZBTB4, ZBTB40, ZBTB41, ZBTB44, ZBTB45, ZBTB47, ZBTB48, ZBTB49, ZBTB6, ZBTB7A, ZBTB7B, ZBTB7C, ZBTB8A, ZBTB9, ZC3H10, ZC3H11A, ZC3H13, ZC3H14, ZC3H15, ZC3H18, ZC3H3, ZC3H4, ZC3H7A, ZC3HAV1, ZDHHC19, ZEB2, ZFHX3, ZFP1, ZFP3, ZFP36, ZFP36L1, ZFP36L2, ZFP41, ZFP62, ZFP64, ZFP90, ZFP91, ZFPM1, ZFR, ZFR2, ZFTA, ZFX, ZFYVE26, ZGPAT, ZHX1, ZHX2, ZIC2, ZIC5, ZKSCAN1, ZKSCAN5, ZKSCAN8, ZMAT2, ZMAT3, ZMAT5, ZNF106, ZNF12, ZNF121, ZNF133, ZNF134, ZNF135, ZNF136, ZNF141, ZNF142, ZNF146, ZNF148, ZNF16, ZNF17, ZNF174, ZNF180, ZNF181, ZNF184, ZNF189, ZNF200, ZNF202, ZNF205, ZNF207, ZNF211, ZNF212, ZNF213, ZNF217, ZNF219, ZNF221, ZNF227, ZNF236, ZNF24, ZNF251, ZNF254, ZNF263, ZNF264, ZNF266, ZNF274, ZNF275, ZNF276, ZNF277, ZNF28, ZNF280C, ZNF280D, ZNF281, ZNF282, ZNF286A, ZNF292, ZNF296, ZNF3, ZNF302, ZNF316, ZNF317, ZNF318, ZNF32, ZNF322, ZNF324, ZNF326, ZNF329, ZNF333, ZNF335, ZNF337, ZNF33A, ZNF33B, ZNF341, ZNF343, ZNF346, ZNF35, ZNF358, ZNF362, ZNF367, ZNF383, ZNF384, ZNF385A, ZNF391, ZNF395, ZNF397, ZNF398, ZNF407, ZNF408, ZNF41, ZNF410, ZNF414, ZNF416, ZNF426, ZNF436, ZNF440, ZNF444, ZNF445, ZNF446, ZNF460, ZNF462, ZNF467, ZNF473, ZNF48, ZNF480, ZNF484, ZNF485, ZNF490, ZNF496, ZNF497, ZNF500, ZNF503, ZNF506, ZNF507, ZNF511, ZNF512B, ZNF513, ZNF514, ZNF516, ZNF517, ZNF518A, ZNF524, ZNF526, ZNF548, ZNF551, ZNF559, ZNF561, ZNF57, ZNF570, ZNF574, ZNF575, ZNF576, ZNF577, ZNF579, ZNF580, ZNF581, ZNF584, ZNF586, ZNF587, ZNF592, ZNF598, ZNF600, ZNF606, ZNF608, ZNF609, ZNF611, ZNF613, ZNF618, ZNF619, ZNF620, ZNF621, ZNF622, ZNF623, ZNF627, ZNF628, ZNF629, ZNF638, ZNF644, ZNF646, ZNF652, ZNF653, ZNF654, ZNF655, ZNF664, ZNF668, ZNF672, ZNF683, ZNF687, ZNF689, ZNF69, ZNF692, ZNF697, ZNF7, ZNF70, ZNF700, ZNF701, ZNF703, ZNF704, ZNF706, ZNF707, ZNF71, ZNF710, ZNF721, ZNF74, ZNF740, ZNF746, ZNF747, ZNF75A, ZNF75D, ZNF76, ZNF764, ZNF765, ZNF766, ZNF768, ZNF770, ZNF771, ZNF773, ZNF774, ZNF775, ZNF776, ZNF777, ZNF780A, ZNF780B, ZNF783, ZNF784, ZNF785, ZNF786, ZNF787, ZNF79, ZNF791, ZNF792, ZNF799, ZNF800, ZNF808, ZNF81, ZNF821, ZNF823, ZNF827, ZNF83, ZNF830, ZNF831, ZNF835, ZNF836, ZNF837, ZNF839, ZNF843, ZNF85, ZNF852, ZNFX1, ZSCAN1, ZSCAN10, ZSCAN16, ZSCAN18, ZSCAN20, ZSCAN21, ZSCAN22, ZSCAN25, ZSCAN29, ZSCAN32, ZSCAN9, ZXDA, ZXDB, ZXDC, ZZZ3

Column: 1471-2407-14-46-S2.xls-Suppl_Table_2-Unnamed_1
Genes (1197): ADAMTS17, ADAR, ADGRA1, ADNP, ADNP2, AFF1, AFF4, AHCTF1, AHDC1, AHR, AIRE, AKAP8, AKAP8L, AKNA, ALX3, ALX4, ANAPC2, ANKZF1, APTX, ARHGAP35, ARID2, ARID3A, ARID5B, ARNT, ARNT2, ARX, ASCL2, ASH1L, ATF1, ATF2, ATF4, ATF5, ATF6, ATF6B, ATF7, ATMIN, ATOH1, ATOH8, ATXN7, BACC1, BACH1, BARHL1, BARHL2, BARX1, BARX2, BATF, BATF2, BATF3, BAZ2A, BAZ2B, BBX, BCL11A, BCL11B, BCL6B, BCLAF1, BDP1, BHLHA15, BHLHA9, BHLHE22, BHLHE23, BHLHE40, BHLHE41, BMAL1, BMP2, BOD1L1, BOLA1, BOLA3, BPNT1, BRD9, BRPF1, BSX, CAMTA2, CARHSP1, CASP8AP2, CASZ1, CBFB, CBLL1, CBX2, CCDC71, CDC5L, CDX1, CDX2, CEBPB, CEBPG, CEBPZ, CENPB, CENPT, CERS2, CERS4, CERS5, CERS6, CHAMP1, CHD1, CHD2, CHD6, CHD7, CHD9, CHRAC1, CIC, CIZ1, CLOCK, COPS2, COPS3, COPS4, CPSF4, CRAMP1, CREB1, CREB3, CREB3L1, CREB3L2, CREB3L3, CREB3L4, CREBL2, CREBRF, CREBZF, CSDC2, CSDE1, CTCF, CTCFL, CUL1, CUL2, CUL3, CUL4A, CUL4B, CUL5, CUX1, CUX2, CXXC1, DACH1, DBP, DEAF1, DEK, DEPDC1B, DEPDC5, DEPTOR, DHX34, DISP3, DLX2, DLX6, DMAP1, DMBX1, DMRTA1, DMRTA2, DMRTB1, DMRTC2, DMTF1, DNAJC1, DNAJC21, DOT1L, DPF1, DPF2, DPF3, DR1, DRAP1, DRGX, DSP, DUS3L, DUSP12, DVL1, DVL2, E2F1, E2F2, E2F3, E2F4, E2F7, E2F8, EBF4, EDF1, EEA1, EGR1, EGR4, EHF, EIF3K, ELF1, ELF3, ELF4, ELK1, ELK3, ELK4, EMX1, EN1, EN2, EOMES, EP400, EPAS1, ERF, ERVK3-1, ESRRA, ETS1, ETS2, ETV2, ETV3, ETV4, ETV6, ETV7, EVX1, EVX2, EWSR1, EXOC2, EZH1, EZH2, FARSA, FARSB, FBN1, FBXO41, FERD3L, FEV, FEZF2, FGD1, FIZ1, FLI1, FMNL2, FOS, FOSB, FOSL1, FOSL2, FOXA1, FOXA2, FOXA3, FOXB1, FOXB2, FOXC1, FOXC2, FOXD1, FOXD2, FOXD3, FOXD4, FOXE1, FOXE3, FOXF1, FOXF2, FOXH1, FOXI1, FOXI2, FOXI3, FOXJ2, FOXJ3, FOXK1, FOXK2, FOXL1, FOXL2, FOXM1, FOXN2, FOXN3, FOXN4, FOXO1, FOXO3, FOXO4, FOXO6, FOXP1, FOXP3, FOXP4, FOXQ1, FOXS1, GABPB1, GATA1, GATA2, GATA4, GATA5, GATA6, GATAD1, GATAD2A, GATAD2B, GBX1, GBX2, GFI1, GFI1B, GLI2, GLIS1, GLIS2, GLIS3, GLYR1, GMEB1, GMEB2, GON4L, GPATCH8, GRHL2, GRM6, GSC, GSC2, GSX1, GTF2E2, GTF2F1, GTF2H2C, GTF3A, H1-0, H1-10, H1-2, H1-3, H1-4, H1-5, H1-8, HAND1, HBP1, HELT, HELZ, HELZ2, HES1, HES2, HES3, HES4, HES5, HES6, HES7, HEY2, HEYL, HHEX, HIC1, HIC2, HIF1A, HIF3A, HINFP, HIVEP1, HIVEP2, HLA-DRB1, HLA-DRB5, HLX, HMBOX1, HMG20A, HMG20B, HMGA1, HMGB2, HMGB3, HMGXB3, HMGXB4, HMX1, HMX2, HMX3, HNF1A, HNF4A, HNF4G, HOMEZ, HOXA11, HOXA13, HOXA2, HOXA3, HOXA4, HOXA7, HOXA9, HOXB13, HOXB3, HOXB5, HOXB6, HOXB7, HOXD1, HOXD10, HOXD11, HOXD13, HOXD9, HP1BP3, HSF1, HSF4, ID1, ID2, ID3, ID4, IKZF1, IKZF3, IKZF5, INF2, INSM1, INSM2, IQCN, IRF1, IRF2, IRF3, IRF5, IRF6, IRF7, IRF8, IRF9, IRX2, IRX3, IRX4, IRX5, ISL2, ISX, JDP2, JRKL, JUN, JUNB, JUND, KAT5, KAT6A, KAT6B, KAT7, KAT8, KCMF1, KIAA1549, KLF1, KLF10, KLF11, KLF12, KLF13, KLF14, KLF15, KLF16, KLF2, KLF3, KLF4, KLF5, KLF6, KLF7, KLF9, KMT2A, KMT2C, KNTC1, KRABD5, KRTAP5-1, LARP1, LARP4, LARP4B, LARP6, LBX1, LBX2, LCOR, LCORL, LEF1, LENG9, LGR4, LHX1, LHX2, LHX3, LHX4, LHX6, LMX1A, LMX1B, LYL1, MACC1, MACF1, MAF, MAFA, MAFB, MAFF, MAFG, MAFK, MAX, MAZ, MBD1, MBD2, MBD3, MBD4, MBNL1, MBNL2, MBNL3, MECOM, MEF2A, MEF2C, MEF2D, MEOX1, MEOX2, MESP1, MESP2, MET, MGA, MGMT, MIDEAS, MIER1, MIER2, MIER3, MINK1, MIS18BP1, MIXL1, MKRN2, MKRN3, MLLT1, MLLT3, MLX, MLXIP, MLXIPL, MNT, MNX1, MRPL28, MRRF, MSGN1, MST1R, MSX1, MSX2, MTA1, MTA2, MTA3, MTF1, MXD1, MXD3, MXD4, MXI1, MYB, MYBL2, MYC, MYCL, MYCN, MYNN, MYPOP, MYRF, MYSM1, MZF1, NCOA1, NCOA2, NCOA3, NCOR1, NCOR2, NEUROD2, NEUROG1, NFAT5, NFATC1, NFATC2, NFATC3, NFATC4, NFE2L1, NFE2L2, NFE2L3, NFIA, NFIB, NFIC, NFIX, NFKB1, NFKB2, NFRKB, NFX1, NFXL1, NFYA, NFYB, NFYC, NHLH1, NKX2-3, NKX2-4, NKX2-5, NKX2-6, NKX2-8, NKX3-1, NKX3-2, NKX6-1, NKX6-2, NKX6-3, NOC4L, NOTO, NPAS1, NPAS2, NR1D1, NR1D2, NR1H2, NR1H3, NR1I2, NR2C2, NR2F1, NR2F2, NR2F6, NR3C1, NR3C2, NR4A1, NR4A2, NR5A2, NR6A1, NRF1, NRL, NSD2, NUFIP1, OLIG1, ONECUT1, ONECUT3, OSR1, OSR2, OTOP3, OTX1, OVOL1, OVOL2, PARP12, PATZ1, PAWR, PAX1, PAX2, PAX4, PAX5, PAX8, PAX9, PBRM1, PBX1, PBX2, PBX4, PCSK6, PDS5B, PDX1, PHB2, PHF20, PHF21A, PHOX2A, PIKFYVE, PITX1, PITX2, PITX3, PKNOX1, PLAGL1, PLAGL2, PLEK, PLEK2, PLEKHA4, PLXNA1, PLXNA2, PLXNA3, PLXNB1, PLXNB2, PLXNB3, PLXNC1, PLXND1, POGK, POGZ, POLE3, POLE4, POLR2L, POU2F1, POU2F2, POU3F1, POU3F2, POU3F3, POU4F1, POU4F2, PPARA, PPARD, PPP1R10, PPP1R13L, PPP2R3B, PRB3, PRDM1, PRDM10, PRDM12, PRDM13, PRDM15, PRDM16, PRDM2, PRDM4, PRDM6, PRDM8, PREB, PREX1, PRMT3, PROP1, PRR12, PRR3, PRRX2, PSMD11, PSMD12, PTF1A, RAD51, RAPGEF3, RAPGEF5, RARA, RARG, RAX, RAX2, RBAK, RBM10, RBM22, RBM26, RBM27, RBM5, RBM6, RBPJ, RBPJL, RBSN, RC3H1, RC3H2, RCOR1, RCOR2, RCOR3, REL, RELA, RELB, RELL2, RERE, REST, RFX1, RFX2, RFX5, RFX7, RFXANK, RGS11, RIOK2, RLF, RNF114, RNF125, RNF138, RNF166, RORC, RPA2, RREB1, RUNX1, RXRA, RXRB, SALL1, SALL3, SATB1, SATB2, SCAPER, SCRT1, SCRT2, SEMA4A, SETBP1, SETDB1, SETDB2, SF3A2, SF3A3, SHOX, SHPRH, SIX2, SIX4, SIX5, SIX6, SKI, SKIL, SKOR1, SKOR2, SLC2A4RG, SLC30A9, SLC39A10, SMAD1, SMAD2, SMAD3, SMAD4, SMAD5, SMAD6, SMAD7, SMAD9, SMARCA5, SMARCC1, SMARCC2, SMARCE1, SNAI2, SNAI3, SNAPC4, SOHLH1, SOX1, SOX10, SOX11, SOX12, SOX13, SOX14, SOX15, SOX17, SOX18, SOX21, SOX3, SOX4, SOX7, SOX8, SOX9, SP1, SP100, SP110, SP2, SP3, SP4, SP5, SP6, SP8, SP9, SPDEF, SPI1, SPIB, SRCAP, SREBF1, SREBF2, SRF, SSH1, SSH2, SSH3, SSRP1, STAT1, STAT2, STAT3, STAT5A, STAT5B, STAT6, SUZ12, TADA2A, TADA2B, TAX1BP1, TBX1, TBX10, TBX2, TBX20, TBX21, TBX3, TBX6, TCEAL8, TCF12, TCF15, TCF19, TCF20, TCF21, TCF23, TCF24, TCF25, TCF3, TCF4, TCF7, TCF7L1, TCF7L2, TCFL5, TEAD1, TEAD2, TEAD3, TEAD4, TERF1, TERF2, TERF2IP, TFAM, TFAP2E, TFAP4, TFCP2, TFCP2L1, TFDP1, TFDP2, TFE3, TFEB, TGIF1, TGIF2, THAP1, THAP10, THAP11, THAP12, THAP3, THAP4, THAP8, THRA, THRB, TIGD2, TIGD3, TIPARP, TLX1, TLX2, TLX3, TMEM235, TOE1, TOX, TOX2, TOX3, TOX4, TP53, TP73, TRAFD1, TRERF1, TRIM3, TRIT1, TRMT1, TRMT1L, TSC22D1, TSC22D2, TSC22D3, TSC22D4, TSHZ1, TSHZ2, TUT1, TUT4, TUT7, TWIST1, U2AF1, U2AF1L4, UBE2K, UBP1, UBR4, UBTF, UNCX, UNK, UNKL, USF1, USF2, USF3, USP39, VAX2, VDR, VEZF1, VPS72, VSX2, WDHD1, WIZ, WT1, XBP1, XPA, YBX1, YBX2, YEATS2, YEATS4, YOD1, YY1, ZBED2, ZBED3, ZBED4, ZBP1, ZBTB10, ZBTB11, ZBTB12, ZBTB16, ZBTB17, ZBTB18, ZBTB2, ZBTB24, ZBTB25, ZBTB3, ZBTB32, ZBTB33, ZBTB34, ZBTB35, ZBTB37, ZBTB38, ZBTB39, ZBTB4, ZBTB40, ZBTB41, ZBTB44, ZBTB45, ZBTB47, ZBTB48, ZBTB49, ZBTB6, ZBTB7A, ZBTB7B, ZBTB7C, ZBTB8A, ZBTB9, ZC3H10, ZC3H11A, ZC3H13, ZC3H14, ZC3H15, ZC3H18, ZC3H3, ZC3H4, ZC3H7A, ZC3HAV1, ZDHHC19, ZEB2, ZFHX3, ZFP1, ZFP3, ZFP36, ZFP36L1, ZFP36L2, ZFP41, ZFP62, ZFP64, ZFP90, ZFP91, ZFPM1, ZFR, ZFR2, ZFTA, ZFX, ZFYVE26, ZGPAT, ZHX1, ZHX2, ZIC2, ZIC5, ZKSCAN1, ZKSCAN5, ZKSCAN8, ZMAT2, ZMAT3, ZMAT5, ZNF106, ZNF12, ZNF121, ZNF133, ZNF134, ZNF135, ZNF136, ZNF141, ZNF142, ZNF146, ZNF148, ZNF16, ZNF17, ZNF174, ZNF180, ZNF181, ZNF184, ZNF189, ZNF200, ZNF202, ZNF205, ZNF207, ZNF211, ZNF212, ZNF213, ZNF217, ZNF219, ZNF227, ZNF234, ZNF236, ZNF24, ZNF251, ZNF254, ZNF263, ZNF264, ZNF266, ZNF274, ZNF275, ZNF276, ZNF277, ZNF28, ZNF280C, ZNF280D, ZNF281, ZNF282, ZNF286A, ZNF292, ZNF296, ZNF3, ZNF302, ZNF316, ZNF317, ZNF318, ZNF32, ZNF322, ZNF324, ZNF326, ZNF329, ZNF333, ZNF335, ZNF337, ZNF33A, ZNF33B, ZNF341, ZNF343, ZNF346, ZNF35, ZNF358, ZNF362, ZNF367, ZNF383, ZNF384, ZNF385A, ZNF391, ZNF395, ZNF397, ZNF398, ZNF407, ZNF408, ZNF41, ZNF410, ZNF414, ZNF416, ZNF426, ZNF436, ZNF440, ZNF444, ZNF445, ZNF446, ZNF460, ZNF462, ZNF467, ZNF473, ZNF48, ZNF480, ZNF484, ZNF485, ZNF490, ZNF496, ZNF497, ZNF500, ZNF503, ZNF506, ZNF507, ZNF511, ZNF512B, ZNF513, ZNF514, ZNF516, ZNF517, ZNF518A, ZNF524, ZNF526, ZNF548, ZNF551, ZNF559, ZNF561, ZNF57, ZNF570, ZNF574, ZNF575, ZNF576, ZNF577, ZNF579, ZNF580, ZNF581, ZNF584, ZNF586, ZNF587, ZNF592, ZNF595, ZNF598, ZNF600, ZNF606, ZNF608, ZNF609, ZNF611, ZNF613, ZNF618, ZNF619, ZNF620, ZNF621, ZNF622, ZNF623, ZNF627, ZNF628, ZNF629, ZNF638, ZNF644, ZNF646, ZNF652, ZNF653, ZNF654, ZNF655, ZNF658, ZNF664, ZNF668, ZNF672, ZNF683, ZNF687, ZNF689, ZNF69, ZNF692, ZNF697, ZNF7, ZNF70, ZNF700, ZNF701, ZNF703, ZNF704, ZNF706, ZNF707, ZNF71, ZNF710, ZNF721, ZNF737, ZNF74, ZNF740, ZNF746, ZNF747, ZNF75A, ZNF75D, ZNF76, ZNF764, ZNF765, ZNF766, ZNF768, ZNF770, ZNF771, ZNF773, ZNF774, ZNF775, ZNF776, ZNF777, ZNF780A, ZNF780B, ZNF783, ZNF784, ZNF785, ZNF786, ZNF787, ZNF79, ZNF791, ZNF792, ZNF799, ZNF8, ZNF800, ZNF808, ZNF81, ZNF821, ZNF823, ZNF827, ZNF83, ZNF830, ZNF831, ZNF835, ZNF836, ZNF837, ZNF839, ZNF843, ZNF85, ZNF852, ZNFX1, ZSCAN1, ZSCAN10, ZSCAN16, ZSCAN18, ZSCAN20, ZSCAN21, ZSCAN22, ZSCAN25, ZSCAN29, ZSCAN32, ZSCAN9, ZXDA, ZXDB, ZXDC, ZZZ3

Column: 1471-2407-14-46-S13.xlsx-Sheet1-Unnamed_1
Caption: documented in our colorectal adenomas with those reported by Maglietta et al. [14] in **13**  Additional file 13: Table S6Differential expression of 1038 TF genes in colorectal carcinomas vs. corresponding samples of normal mucosa. Genes are listed in order of ascending p values. Bold-face type: 232 genes with a p value <0.01. The 107 TF genes listed in red were also dysregulated in adenomas (see Venn diagram in Additional file 11: Figure S5)  Click here for file
Genes (1021): ADAMTS17, ADAR, ADGRA1, ADNP, ADNP2, AFF1, AFF4, AHCTF1, AHDC1, AHR, AIRE, AKAP8, AKAP8L, AKNA, ALX3, ALX4, ANAPC2, ARHGAP35, ARID2, ARID3A, ARID5B, ARNT, ARX, ASCL2, ASH1L, ATF1, ATF2, ATF4, ATF5, ATF6, ATF6B, ATF7, ATMIN, ATOH1, ATXN7, BACC1, BACH1, BARHL1, BARX1, BARX2, BATF, BATF2, BATF3, BAZ2A, BCL11A, BCL11B, BCL6B, BCLAF1, BHLHA15, BHLHA9, BHLHE22, BHLHE23, BHLHE40, BHLHE41, BMP2, BOLA1, BOLA3, BPNT1, BRD9, BRPF1, BSX, CAMTA2, CARHSP1, CASZ1, CBFB, CBLL1, CBX2, CCDC71, CDC5L, CDX1, CDX2, CEBPB, CEBPG, CEBPZ, CENPB, CENPT, CERS2, CERS4, CERS5, CERS6, CHAMP1, CHD2, CHD6, CHD7, CHD9, CHRAC1, CIC, CIZ1, CLOCK, COPS2, COPS3, CPSF4, CRAMP1, CREB1, CREB3, CREB3L1, CREB3L2, CREBL2, CREBRF, CREBZF, CSDC2, CSDE1, CTCF, CTCFL, CUL1, CUL2, CUL3, CUL4A, CUL4B, CUX1, CUX2, CXXC1, DACH1, DBP, DDIT3, DEAF1, DEK, DEPDC1B, DEPDC5, DEPTOR, DHX34, DLX6, DMAP1, DMRTA1, DMRTA2, DMRTB1, DMRTC2, DNAJC1, DNAJC21, DOT1L, DPF2, DR1, DRAP1, DSP, DUS3L, DVL1, DVL2, E2F1, E2F2, E2F3, E2F4, EBF1, EBF4, EDF1, EEA1, EGR1, EGR4, EHF, EIF3K, ELF1, ELF3, ELF4, ELK1, ELK3, ELK4, EMX1, EN1, EN2, EOMES, EP400, EPAS1, ERF, ERG, ERVK3-1, ESRRA, ETS1, ETS2, ETV2, ETV3, ETV4, ETV6, EVX1, EVX2, EWSR1, EXOC2, EZH1, EZH2, FARSA, FARSB, FBN1, FBXO41, FERD3L, FEV, FEZF2, FGD1, FIZ1, FLI1, FOS, FOSB, FOSL1, FOSL2, FOXA1, FOXA2, FOXA3, FOXB1, FOXB2, FOXC1, FOXC2, FOXD1, FOXD2, FOXD3, FOXD4, FOXE1, FOXE3, FOXF1, FOXF2, FOXH1, FOXI1, FOXI2, FOXI3, FOXJ2, FOXJ3, FOXK1, FOXK2, FOXL1, FOXL2, FOXM1, FOXN2, FOXN3, FOXN4, FOXO1, FOXO3, FOXO4, FOXO6, FOXP1, FOXP3, FOXP4, FOXQ1, GABPB1, GATA1, GATA2, GATA4, GATA5, GATA6, GATAD1, GATAD2A, GATAD2B, GBX1, GBX2, GFI1, GFI1B, GLI2, GLIS1, GLIS2, GLYR1, GMEB1, GMEB2, GON4L, GPATCH8, GRHL2, GRM6, GSC, GSC2, GSX1, GTF2E2, GTF2F1, GTF2H2C, GTF3A, H1-0, H1-10, H1-2, H1-3, H1-4, H1-5, H1-8, HAND1, HAND2, HBP1, HELT, HELZ, HELZ2, HES1, HES2, HES3, HES4, HES5, HES6, HES7, HEY2, HEYL, HHEX, HIC1, HIC2, HIF1A, HINFP, HIVEP1, HLX, HMBOX1, HMG20A, HMG20B, HMGA1, HMGB3, HMGXB3, HMGXB4, HMX1, HMX2, HMX3, HNF1A, HNF4A, HNF4G, HOMEZ, HOXA11, HOXA13, HOXA3, HOXA7, HOXA9, HOXB13, HOXB5, HOXB6, HOXB7, HOXD1, HOXD11, HOXD13, HOXD9, HP1BP3, HSF1, HSF4, ID1, ID2, ID3, IKZF1, IKZF3, INF2, INSM1, IRF1, IRF2, IRF3, IRF5, IRF6, IRF7, IRF8, IRF9, IRX2, IRX3, IRX4, IRX5, ISL2, ISX, JDP2, JRKL, JUN, JUNB, JUND, KAT5, KAT6A, KAT6B, KAT7, KAT8, KCMF1, KIAA1549, KLF1, KLF10, KLF11, KLF12, KLF13, KLF14, KLF16, KLF2, KLF3, KLF4, KLF5, KLF6, KLF9, KMT2A, KMT2B, KMT2C, KRTAP5-1, LARP1, LARP4, LARP4B, LARP6, LBX1, LBX2, LCOR, LEF1, LENG9, LGR4, LHX1, LHX2, LHX3, LHX6, LMX1B, LYL1, MACC1, MACF1, MAF, MAFA, MAFB, MAFF, MAFG, MAFK, MAX, MAZ, MBD1, MBD2, MBD3, MBD4, MBNL1, MBNL2, MBNL3, MEF2A, MEF2C, MEF2D, MEOX1, MEOX2, MESP1, MESP2, MET, MGA, MGMT, MIDEAS, MIER1, MIER2, MIER3, MINK1, MIXL1, MKRN2, MKX, MLLT1, MLX, MLXIP, MLXIPL, MNT, MNX1, MRPL28, MRRF, MST1R, MSX1, MSX2, MTA1, MTA2, MTF1, MXD1, MXD3, MXD4, MXI1, MYB, MYBL2, MYC, MYCL, MYCN, MYNN, MYOD1, MYPOP, MYRF, MZF1, NCOA1, NCOA2, NCOA3, NCOR1, NCOR2, NEUROD2, NEUROG1, NFAT5, NFATC1, NFATC2, NFATC3, NFATC4, NFE2L1, NFE2L3, NFIA, NFIB, NFIC, NFIX, NFKB1, NFKB2, NFRKB, NFX1, NFXL1, NFYA, NFYB, NFYC, NKX2-3, NKX2-4, NKX2-5, NKX2-6, NKX2-8, NKX3-2, NKX6-1, NKX6-2, NKX6-3, NOC4L, NOTO, NPAS1, NPAS2, NR1D1, NR1D2, NR1H2, NR1H3, NR1I2, NR2C2, NR2F1, NR2F2, NR2F6, NR3C1, NR3C2, NR4A1, NR4A2, NR5A2, NRL, NSD2, NUFIP1, OLIG1, ONECUT1, ONECUT3, OSR1, OSR2, OVOL1, OVOL2, PARP12, PATZ1, PAWR, PAX2, PAX5, PAX8, PBRM1, PBX1, PBX4, PCSK6, PDX1, PHB2, PHF20, PHF21A, PHOX2A, PIKFYVE, PITX1, PITX2, PITX3, PLAGL2, PLEK, PLEK2, PLEKHA4, PLXNA1, PLXNA2, PLXNA3, PLXNB1, PLXNB2, PLXNB3, PLXNC1, PLXND1, POGK, POGZ, POLE3, POLE4, POLR2L, POU2F1, POU2F2, POU3F1, POU3F2, POU3F3, POU4F2, PPARA, PPARD, PPP1R10, PPP1R13L, PPP2R3B, PRB3, PRDM1, PRDM10, PRDM12, PRDM13, PRDM15, PRDM16, PRDM2, PRDM4, PRDM6, PRDM8, PREB, PREX1, PRMT3, PROP1, PRR12, PRR3, PRRX1, PRRX2, PSMD11, PSMD12, PTF1A, RAD51, RAPGEF3, RAPGEF5, RARA, RARG, RAX, RAX2, RBAK, RBM10, RBM22, RBM26, RBM27, RBM5, RBM6, RBPJ, RBPJL, RBSN, RC3H1, RC3H2, RCOR1, RCOR2, REL, RELA, RELB, RERE, REST, RFX1, RFX2, RFX5, RFX7, RFXANK, RGS11, RLF, RNF114, RNF138, RNF166, RORC, RPA2, RREB1, RUNX1, RXRA, RXRB, SALL1, SALL3, SATB1, SATB2, SCRT1, SEMA4A, SETBP1, SETDB1, SF3A2, SF3A3, SHOX, SHPRH, SIX2, SIX4, SIX5, SIX6, SKI, SKIL, SKOR1, SKOR2, SLC2A4RG, SLC30A9, SLC39A10, SMAD1, SMAD2, SMAD3, SMAD4, SMAD6, SMAD7, SMAD9, SMARCA5, SMARCC1, SMARCC2, SNAI2, SNAI3, SNAPC4, SOHLH1, SOX1, SOX10, SOX11, SOX12, SOX13, SOX17, SOX18, SOX3, SOX4, SOX7, SOX8, SOX9, SP1, SP2, SP3, SP5, SP7, SP9, SPDEF, SPI1, SPIB, SRCAP, SREBF1, SREBF2, SRF, SSH1, SSH2, SSH3, SSRP1, STAT1, STAT2, STAT3, STAT5A, STAT5B, STAT6, SUZ12, TADA2A, TADA2B, TAX1BP1, TBX1, TBX10, TBX2, TBX21, TBX3, TBX6, TCEAL8, TCF12, TCF15, TCF19, TCF20, TCF21, TCF23, TCF24, TCF25, TCF3, TCF4, TCF7, TCF7L1, TCF7L2, TCFL5, TEAD1, TEAD2, TEAD3, TEAD4, TERF1, TERF2, TERF2IP, TFAM, TFAP2E, TFAP4, TFCP2, TFCP2L1, TFDP1, TFDP2, TFE3, TFEB, TGIF1, TGIF2, THAP1, THAP10, THAP11, THAP12, THAP3, THAP4, THAP8, THRA, THRB, TIGD3, TIPARP, TLX2, TLX3, TMEM235, TOE1, TOX, TOX2, TOX3, TOX4, TP53, TP73, TRAFD1, TRERF1, TRIM3, TRIT1, TRMT1, TSC22D2, TSC22D3, TSC22D4, TSHZ1, TSHZ2, TUT1, TUT7, TWIST1, U2AF1L4, UBE2K, UBP1, UBR4, UBTF, UNCX, UNK, UNKL, USF1, USF2, USF3, USP39, VAX2, VDR, VPS72, WDHD1, WIZ, WT1, XBP1, YBX1, YBX2, YEATS2, YEATS4, YOD1, YY1, ZBED3, ZBED4, ZBTB10, ZBTB11, ZBTB12, ZBTB16, ZBTB17, ZBTB2, ZBTB24, ZBTB3, ZBTB33, ZBTB34, ZBTB38, ZBTB4, ZBTB40, ZBTB41, ZBTB44, ZBTB45, ZBTB47, ZBTB48, ZBTB6, ZBTB7A, ZBTB7B, ZBTB7C, ZBTB9, ZC3H10, ZC3H14, ZC3H15, ZC3H18, ZC3H3, ZC3H4, ZC3H7A, ZC3HAV1, ZFHX3, ZFP3, ZFP36, ZFP36L1, ZFP36L2, ZFP41, ZFP62, ZFP64, ZFP91, ZFPM1, ZFR, ZFR2, ZFTA, ZFX, ZFYVE26, ZGPAT, ZHX2, ZIC2, ZIC5, ZKSCAN1, ZKSCAN8, ZMAT2, ZMAT3, ZMAT5, ZNF106, ZNF12, ZNF121, ZNF134, ZNF135, ZNF136, ZNF142, ZNF146, ZNF148, ZNF17, ZNF180, ZNF184, ZNF189, ZNF200, ZNF205, ZNF207, ZNF212, ZNF213, ZNF217, ZNF219, ZNF234, ZNF236, ZNF251, ZNF266, ZNF274, ZNF275, ZNF276, ZNF277, ZNF28, ZNF281, ZNF282, ZNF292, ZNF296, ZNF3, ZNF302, ZNF316, ZNF317, ZNF318, ZNF32, ZNF322, ZNF324, ZNF326, ZNF329, ZNF335, ZNF337, ZNF341, ZNF346, ZNF35, ZNF358, ZNF362, ZNF367, ZNF384, ZNF385A, ZNF395, ZNF398, ZNF408, ZNF41, ZNF410, ZNF414, ZNF436, ZNF440, ZNF444, ZNF445, ZNF446, ZNF460, ZNF462, ZNF467, ZNF473, ZNF48, ZNF485, ZNF490, ZNF496, ZNF497, ZNF500, ZNF503, ZNF507, ZNF511, ZNF512B, ZNF513, ZNF516, ZNF517, ZNF524, ZNF526, ZNF532, ZNF559, ZNF57, ZNF574, ZNF575, ZNF576, ZNF579, ZNF580, ZNF581, ZNF584, ZNF586, ZNF587, ZNF592, ZNF598, ZNF606, ZNF609, ZNF621, ZNF622, ZNF623, ZNF627, ZNF628, ZNF629, ZNF646, ZNF652, ZNF653, ZNF655, ZNF658, ZNF664, ZNF668, ZNF672, ZNF687, ZNF689, ZNF69, ZNF692, ZNF697, ZNF7, ZNF701, ZNF703, ZNF704, ZNF706, ZNF707, ZNF71, ZNF710, ZNF721, ZNF74, ZNF740, ZNF746, ZNF747, ZNF76, ZNF764, ZNF766, ZNF768, ZNF770, ZNF771, ZNF774, ZNF775, ZNF776, ZNF777, ZNF783, ZNF784, ZNF785, ZNF786, ZNF787, ZNF79, ZNF791, ZNF792, ZNF8, ZNF800, ZNF808, ZNF823, ZNF827, ZNF835, ZNF837, ZNF839, ZNF843, ZNF852, ZNFX1, ZSCAN1, ZSCAN18, ZSCAN21, ZSCAN22, ZSCAN25, ZSCAN29, ZXDA, ZXDB, ZXDC, ZZZ3
